Paper: PMC7184622
Gene lists read by software from the paper's tables and supplementary files (Rummagene). Names were converted to human gene symbols, whatever the organism studied; row order is not kept.

Column: 41419_2020_2482_MOESM2_ESM.xlsx-Sheet1-day1_vs_MEF_differential_expressed_genes
Caption: Supplementary Table S4
Genes (348): ABAT, ABI3BP, ACE, ACER2, ACOT4, ACP3, ACSF2, ACSS3, ADAMTS2, ADAMTS3, ADAMTS4, ADAMTSL4, ADAP1, ADCY2, ADGRG2, ADGRL3, AGBL3, AIF1L, ALDH1L2, ANO5, AOC2, ARHGAP28, ARHGEF10, ARHGEF10L, ARHGEF40, ARSJ, ATAD3A, ATOSA, ATP10B, ATP6V0E2, AWAT2, B3GNT9, BDH1, BNC2, C1QL3, C1QTNF7, CACNG7, CADM2, CALML4, CAMK1D, CBS, CCDC117, CCDC136, CCDC137, CD34, CDC50B, CDCA2, CDCA7L, CENPE, CENPI, CHCHD10, CHCHD4, CHTF18, CLMP, CLSPN, CMBL, CMTR2, CNKSR2, CNTLN, COBL, COL14A1, CREB3L2, CSGALNACT1, CTDSP2, CTSO, CTXN1, CXXC5, CYYR1, DCLRE1B, DGKK, DHRS13, DLX5, DNA2, DNPH1, DOHH, DSCC1, DTNA, DUSP4, DYRK3, ELAVL2, ELMOD1, ELOVL4, ENPP3, ERG, ESRP2, ETFBKMT, EXOC6, EXOSC2, FAAP24, FAM185A, FAM20A, FANCB, FANCI, FASTKD2, FAT4, FGFR2, FOXP2, FRMD3, FRMD5, FRMPD3, FZD10, GALNT12, GALNT13, GALNT18, GALNT5, GALNT9, GEMIN5, GFRA1, GLDC, GLDN, GLT1D1, GLYAT, GPR153, GPRC5A, GRWD1, GSAP, GXYLT2, H3C10, HAUS6, HCFC1R1, HEATR1, HEATR3, HELZ2, HID1, HPDL, HS3ST3A1, HYKK, IER3, IFI27, IFI44, IGF1, IL17RD, IL20RA, IRAK2, ISY1, ITGB8, ITGBL1, ITIH5, JADE3, JAZF1, KANK1, KANK4, KANSL1L, KCNK13, KIF18A, KIF18B, KIF20B, KIF2C, KLF8, L2HGDH, L3MBTL2, LDLRAD4, LGI2, LHFPL2, LIN9, LIPH, LMCD1, LPAR1, LPAR4, LRRC4C, LRRD1, LRRTM3, LTV1, LYRM1, MAMDC2, MAML2, MAN1C1, MAP3K7CL, MARS2, METTL13, MFSD6, MICAL1, MICALL2, MINDY2, MIS18BP1, MOB3B, MOGAT2, MRGPRF, MTHFD1, MTRR, MTSS2, MYLIP, MYLK, NANOS1, NDNF, NLE1, NOD1, NOP16, NOP2, NPAS4, NR2C2AP, NRBP2, NRCAM, NRN1, NSL1, NSUN2, NSUN5, NT5DC3, NTNG1, NUP133, NUP43, NXPE4, ORAI2, OSBP2, OXNAD1, P3H2, PAMR1, PARP3, PCDHA12, PCDHA2, PCDHA3, PCDHA8, PCDHA9, PCSK9, PDK2, PDXK, PGGHG, PHTF2, PHYHD1, PIK3IP1, PKNOX2, PLCH1, PLEKHA7, PLEKHH1, PLEKHO2, PM20D1, PNMA2, PODN, POLR1G, POP1, PPARGC1B, PPAT, PRELID3A, PRKAA2, PRRG4, PRRX1, PRUNE2, PUS7L, PWP1, PYCR1, PYGL, RAB3IL1, RAC3, RALYL, RAPGEF5, RBFOX1, RCAN2, RCC1, RCOR3, REEP6, RELT, RERG, RGMA, RIF1, RIGI, RMP64, RNF150, RPP40, RPS24, RPUSD2, RRP12, RRP9, RSPO2, RTL3, RUMY1, RUNDC3B, S100A7A, SARDH, SCARA3, SCX, SDK1, SERINC2, SERPINB10, SERTAD3, SERTAD4, SHISA4, SHQ1, SIRAL1, SKA3, SLC16A13, SLC16A4, SLC16A6, SLC29A4, SLC2A10, SLC35F1, SLC35G1, SLC5A8, SLC6A15, SLC9A9, SLCO5A1, SLF1, SLITRK2, SMPDL3B, SOBP, SPRED3, SRD5A1, SRL, SSBP1, SSC5D, STK36, STON2, STRIP2, SULF1, SYNPO, SYT14, TARS3, TBX4, TCEAL1, THEM6, THUMPD1, TICAM1, TMEM119, TMEM26, TMEM63A, TMEM69, TMPRSS11B, TMPRSS11D, TMPRSS11F, TNFRSF21, TNRC18, TNS2, TOMM22, TONSL, TOX, TPRN, TRIB2, TRIB3, TRMT61A, TSPAN12, TSPAN18, TTC27, TXNRD3, UPK1B, USP1, USP11, UTP15, UTS2B, VASN, WDHD1, WDR19, WDR3, WWC1, XYLT1, YARS2, ZBED5, ZMAT1, ZNF428, ZNG1A

Column: 41419_2020_2482_MOESM2_ESM.xlsx-Sheet1-day3_vs_MEF_differential_expressed_genes
Caption: Supplementary Table S4
Genes (478): ABAT, ABCA12, ABHD14A, ABI3BP, ACE, ACER2, ACOT4, ACSF2, ACTR5, ADAMTS2, ADAMTS20, ADAMTS3, ADAMTS4, ADAMTS9, ADAP1, ADCY2, ADGRB3, ADGRG2, ADGRL3, ADTRP, AFF1, AGBL3, AIF1L, ALDH1L2, AMOT, ANO5, AOC2, AQP11, ARAP2, ARHGAP28, ARHGEF10, ARHGEF40, ARHGEF6, ARSJ, ATAD3A, ATL3, ATP10D, ATP6V0E2, AZIN2, B3GNT9, BDH1, BNC2, BORA, CACNG7, CADM1, CALHM5, CALML4, CAMK1, CAMK1D, CAMKV, CAPRIN2, CAVIN2, CBS, CCDC136, CCDC137, CD34, CDCA7L, CEP290, CHCHD10, CHCHD4, CHTF18, CLCN3, CLIC5, CLIP4, CLMP, CMBL, CNKSR2, CNPY1, CNTLN, COBL, COL14A1, COLEC12, CORO2B, CPQ, CREB3L2, CSDC2, CSGALNACT1, CSPG4, CTDSP2, CTSO, CTXN1, CUEDC1, CWH43, CXXC5, CYYR1, DARS2, DCLRE1B, DDX19B, DDX27, DENND2A, DENND2C, DEPDC7, DHRS13, DHRS9, DLX5, DMKN, DMRT2, DNA2, DNPH1, DOCK3, DOCK9, DOHH, DSE, DUSP15, DYRK3, EDARADD, EFNA5, EHD2, ELAVL2, ELMOD1, ELOVL4, ENPP3, ERG, ERRFI1, ESRP2, EVA1A, EVA1B, EXOC6, EXOSC2, EXOSC5, FAAP24, FAM124B, FAM185A, FAM20A, FANCI, FANCL, FARP1, FASTKD2, FAT4, FDXACB1, FGFR2, FHIP1A, FKBP14, FLRT2, FNBP1L, FNDC3A, FNDC3B, FRMD3, FRMD5, FRMPD3, GALNT12, GALNT13, GALNT17, GALNT18, GALNT5, GEMIN5, GFRA1, GLDC, GLDN, GLIS3, GLT1D1, GMPPB, GNB1L, GPR153, GPR176, GPX6, GRM3, GRWD1, GSAP, GSN, GXYLT2, H2AJ, H3C10, HEATR1, HEATR3, HECTD2, HELZ2, HHAT, HPDL, HS3ST3A1, HTR2A, HYKK, IER3, IFI27, IFI44, IL13RA1, IL17RC, IL17RD, IL20RA, IL23R, INPP4A, INPP5A, IRAK2, ISY1, ITGB4, ITGB8, ITGBL1, ITIH5, ITPK1, JADE3, JAZF1, KALRN, KANK1, KANK4, KANSL1L, KATNAL1, KCTD11, KDELR3, KIF18A, KIF18B, KLF8, KLHDC8A, KRCC1, L2HGDH, L3MBTL2, LAD1, LARGE2, LATS2, LDLRAD4, LHFPL2, LMCD1, LMO7, LPAR1, LPAR4, LPCAT2, LRIG3, LRRC4C, LRRTM2, LRRTM3, LRRTM4, LTBP1, LTV1, MADD, MAL2, MAMDC2, MAML2, MAN1C1, MAOB, MAP3K7CL, MAPKAPK3, MARS2, MBNL3, MEIS3, METTL13, MFSD6, MICAL1, MICALL2, MIGA1, MINDY2, MIS18BP1, MOB3B, MOGAT2, MRGPRF, MRM3, MRPS27, MRPS35, MSRB3, MTG1, MTHFD1, MTMR11, MTRR, MTSS2, MYL9, MYLIP, MYLK, NANOS1, NAT10, NBEAL1, NBEAL2, NDNF, NDRG4, NEXN, NLE1, NOD1, NOL11, NOP16, NOP2, NPAS4, NPR2, NR2C2AP, NRBP2, NRCAM, NRG1, NRN1, NSUN2, NSUN5, NTNG1, NUP133, NUP43, NUSAP1, NXPE4, OAF, OLFML3, OLR1, OPTN, OSBP2, OXNAD1, P2RY6, P4HA3, PAQR9, PARP3, PBX1, PBXIP1, PCDHA12, PCDHA2, PCDHA3, PCDHA8, PCDHA9, PCSK9, PDK2, PDLIM7, PEAR1, PHLDB2, PHTF2, PHYHD1, PIAS3, PKNOX2, PKP4, PLA2G12A, PLA2G15, PLAC8, PLCH1, PLD4, PLEKHA7, PLEKHG2, PLEKHH1, PLEKHO2, PNMA2, PNPO, PODN, POLR2H, PON3, PPAN, PPARGC1B, PPAT, PPIF, PPP1R18, PPP2R3A, PRELID3A, PRKAA2, PRKAG2, PRMT7, PRRG4, PRRX1, PRSS35, PRUNE2, PUS7L, PYGL, RAB3IL1, RAET1E, RALYL, RAPGEF5, RASGRP3, RBMS3, RCAN2, RCC1, REEP6, RERG, RGMA, RHOQ, RIF1, RIGI, RMDN2, RNF122, RNF150, RNF208, RNF24, RORB, RPP40, RPS24, RPUSD2, RRP12, RRP9, RSPO2, RTL3, RUMY1, RUNDC3B, RUSC2, SAMD14, SARDH, SBSN, SCARA3, SCX, SDAD1, SDK1, SEMA6D, SERINC2, SERPINB10, SERTAD3, SERTAD4, SHISA4, SHQ1, SHTN1, SLAIN1, SLC16A4, SLC16A6, SLC2A10, SLC35F1, SLC35G1, SLC41A2, SLC44A2, SLC5A6, SLC6A15, SLC6A17, SLC9A9, SLCO5A1, SLITRK2, SMIM3, SMPDL3B, SOX21, SPRED3, SRD5A1, SRL, SSBP1, SSC5D, STARD7, STK17B, STK36, STON2, STRIP2, SULF1, SUPV3L1, SV2B, SYNPO, SYT14, TACC1, TARS3, TBX20, TBX4, TCAF2, TCEAL1, TCP11L1, TECRL, THEM6, THUMPD1, TICAM1, TM6SF1, TMEM106A, TMEM108, TMEM119, TMEM229B, TMEM26, TMEM45B, TMEM63A, TMEM69, TMLHE, TMPRSS11B, TMPRSS11D, TNRC18, TNS2, TNS4, TOMM22, TOR4A, TOX, TPRN, TRAM2, TRIB2, TRIB3, TRIM46, TRMT61A, TRPM4, TSPAN12, TSPAN18, TSPAN9, TSR2, TTC12, TTC27, TTYH3, TXNDC16, TXNRD3, UBTD1, UPK1B, UST, UTP15, VASN, WDHD1, WDR19, WDR3, WDR74, WIPI1, WWC1, XYLT1, YARS2, ZDHHC15, ZFYVE16, ZMAT1, ZNF428, ZNRF2

Column: 41419_2020_2482_MOESM2_ESM.xlsx-Sheet1-day5_vs_MEF_differential_expressed_genes
Caption: Supplementary Table S4
Genes (553): ABAT, ABCA12, ABCA13, ABI3BP, ACE, ACOT2, ACSF2, ADAMTS2, ADAMTS20, ADAMTS3, ADAMTS4, ADAMTS9, ADAP1, ADARB1, ADCY2, ADGRB3, ADGRG2, AFF1, AGBL3, AHDC1, AIF1L, ALDH1L2, ALMS1, ALX1, AMOT, AMPH, ANGEL1, ANO1, ANO5, AQP11, ARHGAP20, ARHGAP26, ARHGAP28, ARHGAP39, ARHGEF10, ARHGEF40, ARHGEF6, ARL4C, ARRB2, ARSJ, ATAD3A, ATOSA, ATP10D, ATP6V0E2, ATP6V1C2, AZIN2, B3GNT9, BDH1, BEND3, BNC2, BORA, BPIFC, C1QTNF7, CACNG7, CADM1, CALHM5, CAMK1, CAMKV, CAPRIN2, CAVIN2, CBS, CCDC117, CCDC85A, CD276, CDCA7L, CENPI, CEP128, CHCHD10, CHCHD4, CHRM2, CHST10, CHTF18, CISD1, CLCN3, CLIC5, CLMP, CLSPN, CMBL, CNKSR2, CNPY1, CNTLN, COBL, COL14A1, COLEC12, CPNE2, CREB3L2, CREB5, CSDC2, CSGALNACT1, CSPG4, CSRNP3, CTDSP2, CTSO, CTXN1, CUEDC1, CWH43, CXXC5, CYYR1, DARS2, DCAF12L1, DCAF5, DCLRE1B, DDX27, DENND2C, DEPDC7, DEPTOR, DHRS13, DLX5, DMKN, DMRT2, DMRTA1, DMXL2, DNA2, DNPH1, DOCK3, DOCK9, DSCC1, DSE, DYRK3, E2F2, EGFR, EHD2, ELAVL2, ELL2, ELMOD1, ELOVL4, ENPP3, EPB41, EPB41L5, ERG, ERRFI1, ESRP2, EVA1A, EVA1B, EXOC6, EXOSC2, EXPH5, FAAP24, FAM171A2, FAM185A, FAM20A, FAM53B, FANCI, FANCL, FARP1, FASTKD2, FAT4, FGFR2, FHIP1A, FKBP14, FNBP1L, FNDC3A, FNDC3B, FREM2, FRMD3, FRMPD3, GALNT12, GALNT13, GALNT17, GALNT18, GALNT5, GEMIN5, GFRA1, GINM1, GLDC, GLDN, GLIS3, GLT1D1, GPN1, GPR135, GPR153, GPR176, GRAMD1B, GRHL1, GRIP1, GRM3, GRWD1, GSAP, GSN, GXYLT2, H2AC21, H2AJ, H4C9, HBP1, HEATR1, HECTD2, HELT, HELZ2, HHAT, HPDL, HSPA12A, HTR2A, HYKK, IDI2, IER3, IFI27, IFI44, IL13RA1, IL17RD, IL20RA, IL23R, IL36R, INF2, INPP4A, INPP5A, IRAK2, IRF2BPL, ISY1, ITGB4, ITGB8, ITGBL1, ITIH5, ITPK1, JADE3, JAZF1, KALRN, KANK1, KANK4, KANSL1L, KATNAL1, KCNH7, KCNRG, KCTD11, KDELR3, KIF18A, KLF8, KLHDC8A, KLK10, KRCC1, KYAT3, L2HGDH, L3MBTL2, LAD1, LARGE2, LATS2, LDLRAD4, LHFPL2, LIN9, LMCD1, LMO7, LPAR1, LPAR4, LPCAT2, LRFN3, LRIG3, LRRC4C, LRRTM2, LRRTM4, LTBP1, LTBP4, LUZP2, LYPD3, MADD, MAL2, MALL, MAMDC2, MAML2, MAN1C1, MAOB, MAP3K7CL, MAPRE3, MARS2, MBNL3, MEIS3, METTL13, METTL25, MFSD6, MICAL1, MICAL2, MICALL2, MIGA1, MINDY2, MIS18BP1, MMS22L, MOB3B, MOGAT2, MPHOSPH9, MRGPRE, MRGPRF, MRPS27, MRPS35, MSRB3, MTG1, MTHFD1, MTMR11, MTRR, MTSS2, MYL9, MYLIP, MYLK, MYO1E, NAT10, NBEAL1, NBEAL2, NCAPD3, NDNF, NDRG4, NECAB1, NEMP1, NEXN, NLE1, NMNAT2, NOD1, NOL4, NPAS4, NPR2, NRCAM, NRG1, NRN1, NSL1, NSUN2, NSUN5, NTNG1, NUP133, NUSAP1, NWD2, NXPE4, OAF, OLFML3, OPCML, OPTN, ORAI2, OXNAD1, P2RY6, P3H4, P4HA3, PALM2AKAP2, PAMR1, PAQR9, PARP3, PBXIP1, PCDHA12, PCDHA2, PCDHA3, PCDHA8, PCDHA9, PCSK9, PDE4A, PDK2, PDLIM7, PEAR1, PGLYRP3, PHLDB2, PHTF2, PHYHD1, PIAS3, PIF1, PIK3IP1, PIK3R3, PKDCC, PKNOX2, PKP4, PLA2G12A, PLA2G15, PLAC8, PLCH1, PLD4, PLEKHA7, PLEKHG2, PLEKHG5, PLEKHH1, PLEKHH2, PLEKHH3, PLEKHO2, PNMA2, PODN, POF1B, PON3, POU2F1, PPAN, PPARGC1B, PPAT, PPIF, PPP1R18, PPP1R9A, PPP2R3A, PRELID3A, PRKAA2, PRKAG2, PRRG4, PRRX1, PRSS35, PRSS8, PRUNE2, PTK7, PUS7L, PXDN, PYGL, RAB2B, RAB31, RAB3IL1, RAET1E, RALYL, RAPGEF5, RASGRP3, RBMS3, RCAN2, RCC1, REEP6, RHOQ, RIF1, RIMS1, RMDN2, RNF122, RNF150, RNF208, RNF24, RORB, RPP40, RPS24, RPUSD2, RRP12, RRP9, RSPO2, RTL3, RTL6, RTN1, RTTN, RUMY1, RUNDC3B, RUSC2, SAMD14, SARDH, SATB2, SBSN, SCARA3, SCX, SDAD1, SDK1, SERINC2, SERPINB10, SERTAD3, SERTAD4, SFMBT2, SH3RF3, SHISA4, SHQ1, SHTN1, SIDT1, SKA3, SLAIN1, SLC16A12, SLC16A4, SLC16A6, SLC2A10, SLC35F1, SLC35G1, SLC41A2, SLC44A2, SLC5A6, SLC6A15, SLC6A17, SLC9A9, SLCO4C1, SLCO5A1, SLF1, SLIT2, SLITRK2, SLITRK4, SMIM3, SMPDL3B, SMTNL2, SOX21, SPRED3, SRD5A1, SRL, SSBP1, SSC5D, SSH1, ST6GAL2, STARD7, STK17B, STK36, STON2, STRIP2, SULF1, SV2B, SYNPO, TACC1, TAF5, TARS3, TBX4, TCAF2, TCEAL1, TECRL, TES, TFAP2D, THADA, THEM6, THUMPD1, TICAM1, TMCC3, TMEM108, TMEM119, TMEM229B, TMEM26, TMEM40, TMEM45B, TMEM63A, TMEM69, TMLHE, TMPRSS11B, TMPRSS11D, TMPRSS11F, TNRC18, TNS2, TNS4, TOMM22, TONSL, TOR4A, TOX, TPRN, TRAM2, TRIB2, TRIB3, TRIM36, TRIM37, TRMT61A, TRPM3, TRPM4, TSPAN12, TSPAN18, TSPAN33, TSPAN8, TSPAN9, TTC12, TTC27, TTYH3, TXNDC16, TXNRD3, UBTD1, UPK1B, UST, UTP15, VANGL1, VASN, VAV3, VSTM2A, VWA5A, WDHD1, WDR19, WDR3, WDR74, WIPI1, WWC1, XYLT1, YARS2, ZDHHC14, ZFYVE16, ZGRF1, ZMAT1, ZNF428, ZNRF2
